Paper: PMC7351224
Source: Rummagene, which extracts columns of genes from supplementary tables. Genes are given as human symbols even where the study used another organism, and not in the table's order.

Column: pgen.1008511.s013.xlsx-list-Unnamed_2
Caption: indicating that the two proteins are very close in the cells (Fig 5B and **S2 Table**)  JMJD6 and TCOF1 interacting proteins obtained after Bio-ID.(XLSX)  Click here for additional data file
Genes (2059): WARS1, PPM1F, CHD8, ZMYM2, ARHGAP19, HACD3, MCM4, GTF3C4, LUC7L, SMARCB1, WRNIP1, PUS7, ELOB, HEATR1, TMPO, ZBTB1, LRP1, SARNP, SPTY2D1, CLN6, CCT7, KPNA2, CHERP, MAPRE2, GTF3C2, WDR82, PPP2R1A, EMG1, CMTR1, TCF20, PLIN3, XPO1, CDKN2AIP, NKRF, PIP4K2C, HLCS, HNRNPH2, ABCF2, RBM14-RBM4, COQ5, IGBP1, BUB3, EIF3CL, KRT2, GTF2E1, RPS15A, VDAC2, SLC25A11, LIG3, ANP32E, RPP38, CHD9, TTF2, MRE11, CCDC174, RHEB, VAPA, TMEM165, METTL3, EIF5A, TFIP11, AGGF1, CNOT1, DNTTIP2, FRG1, TBL1XR1, PHF8, NPM1, KRI1, RFX5, RUVBL1, ARID1A, BAG2, TRMT2A, RAD51C, MFAP1, ZNF326, ORC5, SRSF12, ERCC2, POLK, SAP130, LMNA, ZFR, PCNP, TRAM1, NOC2L, SBNO1, UPF1, TCF12, AURKB, NOP14, RBM11, RIOK2, RARS1, ESF1, RAB39A, RALY, EPC1, HELLS, PHB2, YARS2, HEATR3, UBN2, ATAD3B, ZBTB10, DLD, TCOF1, TOP2B, ZNF318, SMARCA4, EIF4A2, CIC, VPS52, MRPS35, CHD1L, CTPS1, NKTR, ABCB10, HDLBP, TMED10, TNRC6A, ARL6IP4, PSME3, NSRP1, ARRB2, TEFM, RSRC1, FOXRED1, NT5DC2, HNRNPU, RAB6A, NOL6, H2AC19, TAF6, COX15, EIF2B1, ACACA, HMG20A, SET, SNRPN, DIP2A, VIPAS39, SF3B4, ARCN1, VDAC3, CLP1, PGRMC1, GTF3C1, MTA2, AP3M1, SMARCE1, MLF2, FASTKD4, YARS1, SNRNP200, TAF3, SLIT2, DDX6, STAU1, EXOSC5, IRS4, SMARCD2, CPNE8, SOX8, BCL2L2-PABPN1, NCAPG, PSMD8, KAT6A, CPVL, MRPS6, CHD1, DHX33, USP9X, PAK4, ZNF644, SRBD1, PPA1, SERPINH1, KAT7, CBX2, CDC27, CSTF3, EIF3F, RBM17, PPP1CA, PRPF3, TP53, FAU, SNRPD3, UTP15, POLR2B, PKN2, RPL7A, RPL23, ZFHX4, TLK1, CS, LMF2, BUD13, SRPK1, MED8, SALL1, RPN1, PDE6D, ANAPC1, CBX3, SMC5, FBL, DDX46, C6orf120, UBA2, TIMM23, TEX10, ACTA2, SRPRA, PPWD1, NAF1, NFIB, PHGDH, C12orf43, CMSS1, NASP, ATXN10, ARID3A, RPL7, SUDS3, ZKSCAN4, RPS6KA3, NDUFA10, TADA1, TRAP1, RDH10, CECR2, RFTN1, ACTR5, RPL18A, ZMYM1, MRPL13, RPS26, SREK1, STOML2, FAM50A, NIP7, ZBTB9, CD2BP2, RAE1, EP400, MLLT10, STXBP3, LBR, PCBP1, BRD9, EPC2, MCM6, PGM3, BRCA2, ANKHD1-EIF4EBP3, NKAPD1, YTHDF1, CSE1L, MOV10, HSPA8, RPL15, NME1-NME2, ZNF830, PRPF19, DIS3, SLBP, RPLP0, LTV1, PDS5B, LIN28B, PRPS2, IPO5, XPO7, XRN2, CXXC1, PIAS1, AMER1, KANSL3, YY2, BICRA, RSRC2, SRCAP, YLPM1, CEP85, MDC1, SMPD4, MACROH2A2, NGLY1, KDM3B, LDHB, DDX17, COLGALT1, ACAT1, EXOSC7, HK1, POLR1A, NOSIP, PCNA, RBM10, PRPS1, SERBP1, PARN, G3BP1, RBM33, NOP56, GPATCH4, ZFC3H1, RPL17, PC, TRMT1, MED12, PREB, TRIM24, WDR75, NCOR2, TSR1, NUDC, DHX16, CBX1, RPS12, CLINT1, EEFSEC, MBOAT7, PATL1, LSM7, ABHD14B, SKIC2, ZFHX3, RACGAP1, CCT8, KDM6A, SETX, RPL11, CANX, AGPAT5, UBTF, TERF2IP, VPS33B, TLK2, PSMC5, DNAJC10, DVL1, CTTN, RPL13A, LLPH, NUP58, PIAS4, ACTB, KIF4A, LEO1, GRWD1, SNRPC, SURF6, NCAPH, RPL5, KPNA3, RAB13, SRRM1, WDR46, ESRRB, CTR9, GLI3, HP1BP3, NOP58, CCNK, RFC1, SFXN4, CDCA2, GTSE1, PTGR3, DDX41, ITPR2, UTP20, GATAD2A, SAP18, KIN, RNF8, MRPL19, AGTPBP1, ARID2, CDK13, SUZ12, PRPF31, SMNDC1, EHMT1, TBR1, GTF2F2, PA2G4, ASS1, PFKL, ILF2, PLRG1, SRSF7, CHEK2, MAP2K3, PRR14L, ANKRD11, PPP1CB, H2AC21, AFF3, PSMC2, SRSF10, DVL2, ZEB2, RNPS1, RBM26, GMPS, NPLOC4, ACLY, CARM1, KNOP1, BCOR, FAF2, AK2, SNRPE, SGO2, PPP1R26, CDK1, XPOT, WRAP53, RO60, RPL22, PCCA, MAK16, AP2B1, GGCX, TAB2, NDUFS3, CAPZB, GART, KIF20B, BRD3, RPL3, NHP2, THAP11, IGF2BP2, POLR3A, CENPK, HNRNPDL, KPNA6, TOP1, DARS1, KPNA5, BLVRA, EAF1, INTS2, KPNB1, RPS20, TP53BP1, SND1, WDR18, FKBP10, CDYL, SSBP1, NSD1, ZHX3, SLFN11, UBB, CEBPZ, MED14, DDX1, CCT4, ALDH1B1, SCYL2, GRSF1, NOP16, TRMT1L, CAPZA2, TAF5, YTHDC1, HMGA1, ELF1, MAP1S, RRP8, GTF2I, TDP2, MAGOH, MYSM1, COX5B, MMS19, AHSA1, ZNF516, CSNK2A2, SURF4, TBL3, ACTN4, STEEP1, OGT, HSPD1, LYAR, LPGAT1, CPSF7, SMARCA5, MLLT1, ECT2, HNRNPR, RPS25, HSPA1B, PRRC2A, CDC23, TPX2, MRPS11, CORO1C, HDGFL2, SEC61A1, HNRNPA0, DHX40, CRK, SLC16A1, RPP30, PSMD3, PAK1IP1, ING3, REXO1, POLR1E, RPL10, PKN3, THOC6, NSD2, ZNF207, ITPA, TTC14, MED19, SMC2, UBR4, SFSWAP, ZNF384, ZC3HC1, EIF2S3, PNISR, RPL26, HIVEP1, ZMYM3, CRKL, RCC1, WDR36, MRPS7, BBX, CHD2, SETD2, AQR, ARFGEF3, FKBP3, ERAP1, RSBN1L, UTP18, UBA1, SUGT1, RPA1, MEPCE, NSL1, ERCC3, NDUFS8, GGH, ARID3B, CDK18, MORC3, NUP93, UTP3, YY1, HAX1, EMD, POLR2E, C1orf52, AP3D1, GATAD2B, PRPF38A, INTS12, TAF7, MPHOSPH10, FOXK2, TAF1, GALK1, NFS1, RRP15, SDAD1, HSP90AB1, ARF4, RBBP4, AP3B1, CSTF1, MAGED2, DR1, XRCC5, GTPBP4, SLC25A21, RANBP2, MCCC1, SLC25A40, AHCTF1, EYA4, CIRSR, RAB5C, DCLK1, P4HA1, ZC3HAV1, TRIP13, USP54, BAZ1A, HNRNPA3, PRKDC, TAF2, DDX42, MMAB, ABR, OSBPL8, MNAT1, CHAF1B, USP39, SMC1A, SNRPD1, EIF4A1, MRPS31, HSPB1, HSPA4, CCNH, GPATCH1, BCKDHA, EEF1D, DCAF5, ZNF608, KIF2A, DDOST, PSMD2, UQCRC2, ZCCHC17, DYNLL1, DDX5, SF3B2, RPS4X, TRMT5, RPA3, SUPT7L, RPS18, SF3B1, GFM2, RPL14, ATP5MF-PTCD1, UTP4, SMCHD1, TUBB3, DDX3X, MLH1, GEMIN4, FUS, PHF3, KIF5B, LSM8, BACC1, MLLT11, DIMT1, MASTL, MCM10, RERE, MCM2, SFXN2, BIRC2, HSDL1, NUP205, ACOT8, ARHGEF2, CAAP1, BRMS1L, ELL2, NFIC, RPL6, DHX15, RPL21, SHMT2, EIF2B4, CENPC, SART3, SLC25A10, RREB1, FOXP1, EIF4H, RP9, POLA1, XAB2, DHX35, USP7, TTK, KDM2B, RGPD6, ATP6V1H, KDM3A, HADHA, SMARCA1, LTN1, TUFM, BCL11A, NDUFA11, PARG, PKM, SAE1, DEK, USP15, H1-10, APOBEC3C, CDC73, MYEF2, POLR2H, CHAMP1, NONO, RPS8, DDX39B, DAP3, SMN2, ASNS, TMEM33, ZNF622, TSNAX, RPL18, FUBP3, ATP1B3, RPS6KA1, SEC63, DVL3, TRIM28, CNOT2, TUBB2B, PDAP1, RPLP2, ELL3, COG1, ZNF770, TUBA1A, PDHB, RCL1, SRSF1, HNRNPM, TUBA4A, NOL11, IDH3B, ATP5F1B, NUP133, USP14, HSPA4L, CHTOP, RAD50, REXO4, RFX1, PCCB, RPS6, TRIM56, ALYREF, SMAP2, ARF6, MTFP1, CWC15, ZDBF2, PGAM1, CDK12, DNAJC11, GET1, NCOR1, EXOSC10, RARS2, PAPOLA, CTBP2, NXF1, EEF1G, MRPL28, PIGS, PIP4K2B, HMGB1, CCAR1, MLLT6, UBAC2, USP28, USP22, NIPBL, POLDIP3, GID8, CAPN1, MRPL9, RBM34, PSPC1, TMEM43, NUSAP1, BTAF1, ZSCAN26, HDGF, EXOSC6, PPM1G, PHF14, POLR1F, SUPT5H, DIDO1, AFF4, CHRAC1, GCFC2, RBM6, EHD4, NLRX1, RIF1, RPS27A, PSIP1, MCM3AP, NUMA1, IK, WDR5, RPL35, PRDX2, CPSF4, NUP54, RBM14, TUB, PHC2, CYFIP1, MED1, DRG1, LIN54, RPP40, TUBB6, SPAG7, POLRMT, LSM2, CMAS, RAF1, ZMYND8, EXOC4, EYA3, FUBP1, UBLCP1, UIMC1, ZBTB21, PUM1, MTDH, RPS24, HUWE1, PCBP2, SRR, EPB41, H2AZ1, RAD21, KIF20A, RPS9, PPP1R10, DNAJC13, PPIE, DBT, CIAPIN1, L3MBTL3, MSH6, SMARCA2, CKAP2, DDX10, BRD1, GPALPP1, MCM3, SF3B3, C11orf58, ZNF362, ATP5F1A, PRMT1, TRIM25, TBL2, NR2C2, ACTL6A, PRPF6, RPS14, NFIA, EIF3D, TOR1AIP1, ANGEL2, NUP88, AIMP2, HNRNPK, CUL4A, H2AC1, ING2, SF3A3, MRPS28, COQ8B, HSPH1, ATXN2L, PHC3, EIF3B, DNMT1, RPA2, MLLT3, OGA, ZCCHC9, RASA2, NCOA6, FLNB, DTYMK, FARSA, CCNL2, MKI67, TUBB, ZNF24, MBD2, MYO1C, MRPS24, LIN9, TIMM50, RBM15, ZNF512, NOC4L, HLTF, BOP1, MRPL44, CBX8, WDR70, IGF2BP1, DNAJC9, MTA3, ATN1, RNF40, AGO2, LRPPRC, HTATSF1, PABPC1, JPT2, PRPF18, LIG1, POGZ, ASH2L, GBF1, DDX49, HADH, GON4L, GLUD1, THOC2, CDK5, RPS2, EXO1, ELF2, CTPS2, HNRNPA2B1, ABCA12, MRPL39, SAFB, CUL3, SKP1, CREB5, PPP4R2, RPL29, GXYLT1, PRPF4, NUP214, HSPA5, NCOA5, ATP1A1, PRP4K, GTF2A1, HNRNPUL2, PNN, TRMU, IARS2, NUCLEOLIN, CHD4, CHD6, CIZ1, FXR2, SLC3A2, RPS3A, CCDC59, PCID2, ACACB, LARP7, RPF1, ELOA, NLE1, CYB5R3, NCLN, UCHL5, TJP1, TSSC4, ST14, INTS14, RNASEH2A, ICE2, CLTC, CFAP20, RIOX1, NBN, ECPAS, CHD7, NUP50, PRPF38B, POLR1D, NOL7, DDB1, SATB2, MCCC2, ACOT9, KTN1, CCDC71, TAF9B, ASPH, YTHDC2, CWC22, TMEM263, RPL32, MCM7, MYL6, JADE3, DDX19A, PRC1, TULP3, PSMD1, PCF11, GCAT, PCK2, POLD2, MRPS2, DLST, BAZ2A, XRCC1, ARPIN-AP3S2, AASS, NSD3, PRPSAP2, SASS6, PHAX, TUBGCP3, SRSF3, PARL, SMARCC1, MYH9, POLR2F, BRD7, PLCB4, SLC25A5, NARS1, MIB1, GTPBP1, EXOSC8, RPL27A, EWSR1, ZKSCAN3, GEMIN5, U2SURP, NELFCD, BAP1, GTF2H4, NUP107, DHX30, PFKM, DHX37, DNAJA2, CLASRP, EPRS1, MTA1, WIPI2, THOC5, ESYT2, HNRNPH1, RPL27, SNU13, CDK11B, YTHDF2, NCBP1, IRAK1, CDS2, KRR1, DLAT, SUGP1, ARID5B, CSNK2B, DHRS7B, NOL8, TAOK1, DDX18, EED, DNAJC8, BCLAF1, PHB1, HEXIM1, DDX20, GSE1, HSP90AA1, POLE, RPL38, RRP12, SUPT6H, PHF6, GIGYF2, NUP188, ANKRD17, DDX21, STK38, NPEPPS, MTHFD1L, ZNF451, RCOR1, TNRC6B, LRRC40, ZMAT2, TDP1, SRSF11, PNKP, LIMA1, ITPR3, RPL7L1, CSNK2A1, TASOR2, MRPL47, SNRPA, CDK9, PCMT1, MYBBP1A, HIGD1A, PPP1R8, NOP53, SCAF11, RBM28, BPTF, RADX, H2AX, PPIL2, SCAF1, PPP1CC, EIF6, XPO5, RPL12, ERH, RPL35A, ARGLU1, THOC3, ATAD5, TECR, NCAPG2, KPNA1, SYF2, DPY30, APOA1, SEC16A, CDC40, RCC2, ANLN, PARP1, PHF2, FYTTD1, RAB10, PRPF40A, AKAP8L, PPIL3, PFN1, HMGXB4, SF3B6, EHMT2, TRIM33, PTP4A1, HSD17B10, SALL2, MAP1B, PPIL1, PAICS, UNG, TOPBP1, MRPL22, CYFIP2, RPL13, LENG8, NFRKB, NIFK, PWP2, MRPS30, NRDE2, RBM39, UQCR10, BRPF1, MSI1, TSHZ3, KRT18, TOE1, SENP6, WAC, GTF2H3, RUVBL2, PMS1, SLF2, SNRPB2, BRCA1, PYCR2, IMMT, NOL10, CCDC137, ZNF148, PTPN11, ALG1, TENT4B, ZNF106, ZZZ3, SRPRB, U2AF2, BAZ2B, TP73, CORO1B, HNRNPA1, STAT3, CUL1, HNRNPLL, E2F6, TXLNA, PRCC, ADNP, MRPS23, RSL24D1, LDHA, H1-0, SENP3, CWF19L2, INTS13, MACROH2A1, PSMC4, DAXX, NDUFA9, BRIX1, DDX54, CDCA5, LMNB1, DDX31, RBBP6, CSRP2, DDX19B, NAT10, CDC16, SF3B5, GANAB, SPNS1, FLNA, SKIC3, FLOT2, FNBP4, RTCB, DDX56, ENTR1, LUC7L2, UVSSA, MATR3, MAP4, AFF1, PON2, COPB1, YEATS2, CLSPN, PIGT, MCM5, CDK7, PWP1, TIMELESS, CHD3, FAM111B, SAMHD1, GTF2H1, RSL1D1, NUP210, ATP2A2, SRP72, MRPL15, DNM1L, RPL4, FASN, ZNF609, RAB5A, GTF3C3, CPSF6, HAT1, TUBG1, RNASEH2C, OGDH, CACTIN, RRP1, CEPT1, NOP9, EXOSC2, NAE1, CWC27, XRCC4, RBM5, CDC42BPA, SNIP1, SGF29, TENT2, TRMT10C, IPO4, RB1, PDCD4, RSBN1, ZNF146, LACTB, HACL2, RBM22, SLC25A4, FASTKD5, EIF2S1, DDX24, TIMM44, MRPS9, CTSB, RPS7, CAD, CKAP4, EIF3E, FAM120A, AP2A1, DNAJC2, EBNA1BP2, RTF1, GPATCH8, PKP4, THRAP3, AIFM1, EIF5B, ERCC4, NUP98, ORC4, COQ8A, SAP30BP, HNRNPH3, TSPYL1, RBM25, ECI2, PIP4K2A, SLC25A22, TOR1AIP2, SMARCAD1, ELOC, RHOT2, GCN1, RHBDD2, WAPL, GTF2B, ARID4B, SIN3B, TNPO3, SNRNP70, TIPRL, DDX52, RPS16, PAPOLG, ZSCAN18, GPKOW, GTF2F1, EXOSC9, TSLIG3B, HSPA9, DHX34, HNRNPAB, ENO3, JUN, RPS11, CCAR2, MORC2, EIF4A3, MED11, SLC25A15, VPS26C, ZNF217, WDR74, MAIP1, MSTO1, BTF3, DDX47, JMJD6, SAFB2, KNL1, ECH1, IMP3, EXOSC3, H2AC8, ZKSCAN1, DDX23, CCT6A, NAMPT, PTBP1, ZNF512B, ZBTB35, SMU1, RRN3, SLC1A5, BYSL, WDHD1, BCAS2, FEN1, ABCD3, DKC1, KIF18A, ZC3H14, USP36, KARS1, DPM1, CPSF3, PGAM5, INA, KDM5A, MTPAP, WDR43, TARS2, TARBP1, SDE2, PDS5A, ELAC2, LMNB2, TASOR, ZCCHC8, USP11, USP42, SLC25A6, IQGAP2, ZC3H6, TPR, DNAJA1, INO80C, ZNF574, ADD1, UPF3B, DHX38, STT3A, HBS1L, RPS15, PRDX6, DHRS2, COPG1, DDX60, BLM, PKP2, H1-3, FAR1, ACTA1, CCDC86, STRBP, WDR83, MRPL4, PRPF8, ISY1, MRTFB, SP1, RRP7A, NELFE, POLH, STMN1, ATAD2, RFC4, MRTO4, NR2C1, MYBL2, ACTR1A, DSP, SUPT3H, C1QBP, RPN2, PPIL4, SPDL1, PFAS, RBM7, RPL30, EIF4G1, STRAP, ISG20L2, DCTN1, NAP1L1, EPB41L5, LONP1, UBR5, FBRS, IPO11, ATM, CNN3, MGA, POLR1B, SLC33A1, RTCA, EIF3L, SFXN1, POLR3D, PCGF6, FANCD2, BMS1, TMED5, SLU7, DIAPH1, IMP4, DAZAP1, ABCF1, BRD4, MBD4, OTULINL, NACC1, ZSCAN21, EXOSC1, ATRX, SLC25A3, PPAN-P2RY11, ATXN2, SIN3A, INTS9, SNRPA1, SLC4A1AP, PSMC3, ORC2, ANAPC4, PTDSS2, PPT1, SMARCC2, DSN1, DDX55, AKT2, NSA2, LARS1, SRSF4, LRWD1, MRPS34, UHRF1, NSUN2, SEC23A, RPTOR, BSG, CHLSN, MSH3, PHRF1, SSB, TYW3, TCERG1, CSTF2T, THOC1, CENPF, ZNF292, CCNA2, AP2M1, SSR4, RNF2, KHDRBS1, RPL19, DOT1L, HSDL2, WDR3, VIM, ESRRA, MCRS1, PRIM2, RPS13, EEF1A1, TAF5L, ALDH18A1, SLX4, TET1, CFDP1, YY1AP1, STAT1, CPSF1, PCYT1A, ATF7IP, PMS2, UTP25, AKAP8, SCML2, TUBB4A, PI4KA, RPS3, RPL10A, ZNF280C, CCDC47, TUBA1C, DDX50, WDR33, SLC25A17, IRS2, NVL, HDHD5, HNRNPUL1, SRSF9, ARF1, NPAT, WDR12, H4C11, ESS2, NOS1AP, RPLP1, SMC4, HDAC2, AKT1, ZNF629, NOM1, UTP14A, MRPS27, POP1, MED17, RNF20, AATF, MRPS22, WASHC4, HNRNPL, TRA2B, CIRBP, RBPJ, AAR2, SKIC8, SLX9, DYNLRB1, TFDP1, RPS6KA5, PRR12, RANBP9, WDR76, FBRSL1, DENND6A, NUP85, SLC1A3, PES1, RPL9, NSF, PPP4C, FTSJ3, VWA8, RANGAP1, ELL, AHNAK, ERICH1, NFATC2IP, TLE3, MBTD1, PAF1, PDCD11, UTP14C, PAXIP1, CRNKL1, CPEB4, KMT2B, TAF4, BOD1L1, HLA-A, PTCD3, BCORL1, CCT3, TCEA1, ZNF703, ADAR, WRN, ALKBH5, NELFB, MRPS18B, WBP4, SNRPD2, RPL23A, P4HA2, TRIP12, SHQ1, PRDX1, TTF1, IDI1, VDAC1, TAMM41, RPL31, ZC3H11A, FASTKD2, EFTUD2, RNGTT, SLC27A3, ZBTB33, KBTBD7, SUGP2, NOP2, JUP, STAG2, GET4, NUBP2, RAB14, UBAP2L, SON, HNRNPC, YJU2, TARDBP, TSLIG3A, ZC3H18, HSD17B12, CLPTM1L, IRF2BP2, NCBP3, INTS4, UBXN7, PSMD14, MFN2, RCOR3, SF1, EPPK1, RRBP1, AFG3L2, C1orf35, ZNF638, ZNF687, SF3A2, YBX1, NMT1, NGDN, ATRIP, SRRM2, TUBGCP2, TMTC3, NTPCR, UFL1, KIF23, ZMYM4, SART1, RING1, DTX3L, ANAPC5, ICMT, CDV3, RAB1B, FANCI, PRRC2B, HDAC5, INCENP, MRPS5, DDX39A, RPL24, XRCC6, RPS10-NUDT3, AP3S1, HYOU1, IWS1, ILKAP, RPRD1B, POLDIP2, SMC6, IARS1, RAD18, MRPS25, PINX1, MED27, CCNL1, MRI1, TOMM40, TCP1, TAF9, FTO, LARP1, MTHFD1, MBD3, KDM1A, STT3B, KIF2C, ZRANB2, CTNNBL1, DHX8, SYNCRIP, EPB41L3, SMARCD1, PDCD5, DDX51, VCPIP1, KLHL7, PLK1, HIP1R, OPA1, KRT19, GNL2, PSMC6, CDK11A, SRFBP1, ILF3, URB1, OAT, CNP, RANBP3, PFN2, ATP2B1, CDC7, RBMX, COIL, PDCD6, CAND1, RBBP5, RACK1, HIRA, HELZ, MEAF6, SF3A1, USP48, PPIH, RBM42, ZNF281, ABT1, PPP4R3A, TMEM209, UBE3C, PAXBP1, NUCKS1, SLC25A12, FLOT1, NELFA, PHF12, RAB3B, ABCB7, UBE2N, POLR1G, NME3, RECQL5, TBPL1, HLA-B, DAGLB, POLA2, FOXP2, PBRM1, KCMF1, SLTM, KPNA4, CSNK1A1, NSMCE4A, CUL4B, RAI1, CPSF2, ERLIN1, WIZ, TADA3, DNM2, CACYBP, RPL36, PSMC1, POLR1C, LYPLA2, LSG1, BRIP1, ZBTB11, SNW1, RAVER1, POLR2L, LRIF1, NOC3L, NME1, NCAPD3, ENO1, RRP9, RPRD2, GLYR1, TRIR, ERLIN2, CDIPT, SDHA, NOLC1, ASCC3, POLD1, CWF19L1, ATAD3A, RBM19, ZC3H4, CCDC124, CFL1, BRD2, CHAF1A, CCT5, TOX4, FARP1, LSM3, POLR3C, PFDN2, VIRMA, ZNF592, GAR1, PURA, EIF2S2, SFPQ, KIF22, TRA2A, KHSRP, PLEC, ARL1, CCNT1, H2BC5, EIF5, EPB41L2, PUM3, SLC25A1, INTS1, GTF2E2, GTF2H2C_2, DNAJA3, CALD1, EFHD2, HNRNPF, H2BC3, INTS3, IGF2BP3, RAB21, RBMX2, IPO7, CTBP1, TOMM22, URB2, DNAJC17, BUD31, MORC4, DEAF1, HDAC1, KBTBD6, TM9SF3, EMSY, USP6NL, HIRIP3, HSP90B1, DCAF13, SRPK2, NOL9, EXOSC4, RRS1, SEC22B, LAS1L, PLD3, IQGAP1, TAF6L, GLUD2, GTF3C5, H1-2, DACH1, ANAPC7, C9orf78, ACIN1, PRKACB, INO80, WBP11, DCAF7, POLD3, CPD, GATD3, ARF5, PDCD6IP, PABPC4, LUC7L3, SPTLC1, L2HGDH, NDUFV3, BAZ1B, DDX27, JMJD1C, SUB1, EMC1, H3C7, AFDN, MAP7D3, ALG5, UTP6, ZNF536, ACADSB, DHX9, SPEN, ELAVL1, CDK2, PTBP2, DGCR8, LSM4, DNAJB1, CDC5L, WDCP, NKAP, KMT2D, RRP1B, EIF3A, YBX3, CUX1, ATP6V1A, AUTS2, KANSL1, CSTF2, SUPT16H, QSER1, KIFC1, ORC3, NUP153, ING1, HCFC1, RECQL, SETD1A, FCF1, SSRP1, FMR1, PPIB, RAN, SENP5, ATP5F1C, VCP, FANCG, KIF18B, TSFM, ICE1, SBF1, KMT2A, CALM2, PUS1, EEF2, ACOT2, ESCO2, CBS, COPA, EIF3I, PPP1R7, SNRNP40, AKAP17A, SLC25A13, RBFOX2, RPL8, TOP2A, RPS23, BEND3, COPG2, TSPYL2, RABL6, G3BP2, SLC35E1, RBM20, DROSHA, CAST, FIP1L1, PQBP1, YEATS4, ESYT1, CLK3, PTPN2, DMAP1, GNL3, MRPL17, POLR2A, SCAF4, MCU, CTSC, LRRC59, MSH2, MRNIP, TAGLN2, RHOT1, MDN1, SUN1, BDP1, DNAJC16, MTREX, PTPN13, NUP62, MOGS, NOP10, CCT2, ITPR1, RTRAF, NUDT21, SMC3, RBBP7, SRP9, DYNC1H1, SRP14, MOCS3, SYMPK, PPIA, PUF60, RBM27, RPF2, XPC, RPS27, SHPRH, HNRNPD, NDUFA13, KDM1B, CYP2S1

Column: pgen.1008511.s012.xlsx-MS_Results_JMJD6_-_etoposide-Unnamed_1
Caption: spliceosome apparatus and mRNA 3’-end processing (CPSF, SYMPK, DDX41, WDR33), validating our experimental strategy (**S1 Table**)  JMJD6 interacting proteins obtained after affinity purification-mass spectrometry (AP-MS)(XLSX)  Click here for additional data file
Genes (115): UBB, WDR33, PRPF31, TGM3, APOA1, ACTL6A, STK38, CASP14, DSG1, YBX1, ZBTB24, DSC3, HNRNPM, TCOF1, LGALS7B, GGCT, EPC2, PRP4K, H2BC3, PHRF1, ACTB, RAPGEF2, DCD, GSDMA, CSTF2, CDSN, TGM1, EEF1A1, PRDX1, LMNA, PSMA4, SERPINB4, KAT7, CPSF2, PPIL4, NBPF11, PKP1, HBB, DSG4, HBA2, DDX17, SERPINA12, H1-2, GAPDH, LCN1, FIP1L1, H2AC19, HSPA5, HSPA1L, DSC1, JMJD6, RUVBL2, RBM14, ZCCHC17, S100A9, CPSF3, CSTA, ANXA1, RUVBL1, H1-5, THRAP3, TUBB, LUC7L2, FUS, ASAH1, TPI1, DMAP1, HNRNPF, RPS3, H4C11, MGA, ATP5F1A, H2AC8, HAL, MAP1B, DSP, BCLAF1, CPSF1, MBTD1, AZGP1, CPSF4, ANXA2, H3C7, OTUD4, MRGBP, NKAP, PRDX2, JUP, TRIM21, TUBB4A, LMO7, CLU, EWSR1, MEAF6, HSPA8, ARG1, LTF, SYMPK, NCCRP1, CAT, ALOX12B, SERPINB3, BRD4, BLMH, VSIG8, SERPINB12, DDX41, H2BC5, S100A8, CTSD, SRRM2, MACROH2A1, SBSN, BRPF3, CPA4
